Paper: PMC11779630
Gene lists read by software from the paper's tables and supplementary files (Rummagene). Names were converted to human gene symbols, whatever the organism studied; row order is not kept.

Column: 43018_2024_881_MOESM3_ESM.xlsx-Fig_2H_oncoPrint-Genes
Genes (10): ARID1A CDKN2A CUX1 GATA1 KDM5C KRAS RBM10 SMAD4 TGFBR2 TP53

Column: 43018_2024_881_MOESM3_ESM.xlsx-Fig_2I_oncoPrint_part1-Genes
Genes (10): ARID1A BRCA1 CDKN2A KDM5C KRAS MAP2K4 NOTCH1 SMAD4 TGFBR2 TP53

Column: 43018_2024_881_MOESM3_ESM.xlsx-Fig_2I_oncoPrint_part2-Genes; 43018_2024_881_MOESM3_ESM.xlsx-Fig_2L_oncoPrint_part1-Genes
Genes (10): ATM CDKN2A CUX1 GATA1 KDM5C KRAS RBM10 SMAD4 TGFBR2 TP53

Column: 43018_2024_881_MOESM3_ESM.xlsx-Fig_2L_oncoPrint_part2-Genes
Genes (10): ARID1A CDKN2A CUX1 KRAS MTAP RNF43 SMAD4 SMARCB1 TGFBR2 TP53

Column: 43018_2024_881_MOESM4_ESM.xlsx-Fig_3D_Cell_Cycle-NAME
Genes (8): CCNA2 CCND1 CDK2 CDK4 CDK6 CDKN1B E2F1 E2F2

Column: 43018_2024_881_MOESM4_ESM.xlsx-Fig_3D_Replication-NAME
Genes (6): MCM2 MCM3 MCM6 MCM7 MCM8 ORC2

Column: 43018_2024_881_MOESM4_ESM.xlsx-Fig_3D_DNA_Repair-NAME
Genes (9): ARID1A ATM ATR BARD1 BRCA1 BRCA2 CHEK1 PALB2 RAD51

Column: 43018_2024_881_MOESM4_ESM.xlsx-Fig_3I_viper_IFN_pORG_Primary-Regulon
Genes (8): CD3G IFNAR1 IFNAR2 IFNB1 IFNG IFNGR2 MX1 STAT1

Column: 43018_2024_881_MOESM10_ESM.xlsx-ED_Fig_2I_DotPlot_Primaries-features_plot
Genes (8): CD3E CD68 CD79A DCN KIT KRT19 MKI67 VWF

Column: 43018_2024_881_MOESM10_ESM.xlsx-ED_Fig_2J_DotPlot_Metastases-features_plot
Genes (8): ALB CD3E CD68 CD79A DCN KRT19 MKI67 VWF

Column: 43018_2024_881_MOESM11_ESM.xlsx-ED_Fig_3A_oncoPrint_part1-Genes
Genes (10): BRCA2 CDKN2A GATA1 KDM5C KRAS NOTCH2 RBM10 SMAD4 STK11 TP53

Column: 43018_2024_881_MOESM11_ESM.xlsx-ED_Fig_3A_oncoPrint_part2-Genes
Genes (10): ATM CDKN2A CUX1 GATA1 KDM5C KRAS SMAD4 TGFBR2 TP53 TSC2

Column: 43018_2024_881_MOESM11_ESM.xlsx-ED_Fig_3B_oncoPrint_part1-Genes; 43018_2024_881_MOESM11_ESM.xlsx-ED_Fig_3E_oncoPrint_part1-Genes
Genes (10): ARID1A BRCA2 CDKN2A GATA1 KDM5C KRAS RBM10 SMAD4 STK11 TP53

Column: 43018_2024_881_MOESM11_ESM.xlsx-ED_Fig_3B_oncoPrint_part2-Genes; 43018_2024_881_MOESM11_ESM.xlsx-ExtFig3_E_oncoPrint_part2-Genes
Genes (10): ATM CDKN2A GATA1 GNAS KDM5C KRAS SMAD4 TGFBR2 TP53 TSC2

Column: 43018_2024_881_MOESM11_ESM.xlsx-ExtFig3_C_oncoPrint_part1-Genes
Genes (10): ARID1A ATM BRCA1 CDKN2A GATA1 KDM5C KRAS RBM10 SMAD4 TP53

Column: 43018_2024_881_MOESM11_ESM.xlsx-ED_Fig_3C_oncoPrint_part2-Genes
Genes (10): ATM CDKN2A CUX1 GATA1 KDM5C KRAS PMS2 SMAD4 TGFBR2 TP53

Column: 43018_2024_881_MOESM11_ESM.xlsx-ED_Fig_3D_oncoPrint_part1-Genes; 43018_2024_881_MOESM11_ESM.xlsx-ED_Fig_3D_oncoPrint_part2-Genes; 43018_2024_881_MOESM11_ESM.xlsx-ED_Fig_3F_oncoPrint_part1-Genes; 43018_2024_881_MOESM11_ESM.xlsx-ED_Fig_3F_oncoPrint_part2-Genes
Genes (16): ARID1A ATM ATRX BAP1 BLM BRCA1 BRCA2 CHEK1 CHEK2 FANCA FANCD2 FANCF FANCL NBN PALB2 WRN

Column: 43018_2024_881_MOESM11_ESM.xlsx-ED_Fig_3G_oncoPrint_part1-Genes
Genes (10): ARID1A CDKN2A KRAS MET MTAP PBRM1 PREX2 SETD2 SMAD4 TP53

Column: 43018_2024_881_MOESM11_ESM.xlsx-ED_Fig_3G_oncoPrint_part2-Genes
Genes (10): ATM CDKN2A CUX1 KMT2A KRAS LRP1B RNF43 SMAD4 SPEN TP53

Column: 43018_2024_881_MOESM11_ESM.xlsx-ED_Fig_3H_oncoPrint_part1-Genes
Genes (10): CDKN2A CDKN2B KRAS MLH1 MTAP NTRK1 PIK3CA PTPN13 SMAD4 TP53

Column: 43018_2024_881_MOESM11_ESM.xlsx-ED_Fig_3H_oncoPrint_part2-Genes
Genes (10): ATM CDKN2A CFTR KRAS MTAP PBRM1 PTCH2 SMAD4 SUZ12 TP53

Column: 43018_2024_881_MOESM11_ESM.xlsx-ED_Fig_3I_oncoPrint_part1-Genes
Genes (10): ARID1A CDKN2A CDKN2B CUX1 KRAS MLH1 MTAP PIK3CA SMAD4 TP53

Column: 43018_2024_881_MOESM11_ESM.xlsx-ED_Fig_3I_oncoPrint_part2-Genes
Genes (10): BRAF CDKN2A CFTR GATA6 KRAS MTAP PREX2 SMAD4 SMARCB1 TP53

Column: 43018_2024_881_MOESM11_ESM.xlsx-ED_Fig_3J_oncoPrint_part1-Genes
Genes (10): APOB CDKN2A CUX1 KDM6A KRAS NOTCH1 RNF43 SMAD4 TGFBR2 TP53

Column: 43018_2024_881_MOESM11_ESM.xlsx-ED_Fig_3J_oncoPrint_part2-Genes
Genes (10): CDKN2A CHEK2 GATA6 KRAS MTAP RNF43 SMAD4 SMARCB1 TP53 ZNRF3

Column: 43018_2024_881_MOESM14_ESM.xlsx-ED_Fig_6F-Regulon
Genes (6): CD3G IFNAR1 IFNAR2 MS4A1 MX1 STAT1

Column: 43018_2024_881_MOESM14_ESM.xlsx-ED_Fig_6G-Unnamed_0
Genes (10): CD3E CD4 CD68 CD8A IFNA1 IFNAR1 IFNB1 IFNG MX1 STAT1
